Paper: PMC1489944
Gene lists read by software from the paper's tables and supplementary files (Rummagene). Names were converted to human gene symbols, whatever the organism studied; row order is not kept.

Column: 1471-2164-7-127-S4.xls-Sheet1-Gene_Symbol
Caption: 54 genes with a misclassification error of ~ 16.7%. The genes are listed in **Additional file 4**  Additional File 454-gene set for discrimination between luminal A and basal-like subtypes. This file contains the minimal set of 54 genes that best discriminated luminal A and basal-like tumors by PAM analysis  Click here for file
Genes (48): ABAT, AGR2, AIF1L, ANXA1, ART3, BBOX1, CDK6, CHST3, CREB3L4, CTSV, CYB5A, CYP39A1, DNAJC12, DNALI1, DYNLRB2, EGFR, EN1, FABP7, FBP1, FMO5, GABRP, GLIPR2, HACD1, HORMAD1, KRT23, LMO4, MLPH, MSX2, NMB, NOSTRIN, PLCE1, PROM1, PSAT1, RAP2A, REEP1, RHOH, S100A8, S100B, SCRG1, SLC27A2, SLPI, SOD2, STK32B, SUSD3, SYNM, TFF3, ZIC1, ZNF552

Column: 1471-2164-7-127-S1.xls-Sheet1-Gene_Symbol
Caption: 2-fold change between the two subtypes, and (3) False discovery rate < 5% (see **Additional file 1**)  Additional File 1The 1210 signature genes represented by 1244 probes that were most differentially expressed between luminal A and basal-like tumors by ANOVA analysis. For each gene, the Applied Biosystems Probe ID, P-value, Fold Change, Gene_Symbol, Gene_Description, GenBank Accession and LocusLink_ID are listed  Click here for file
Genes (735): AARS1, AASDH, ABAT, ABCF1, ABHD13, ABLIM3, ACADSB, ACAT2, ACBD4, ACOT4, ACOT9, ACOX2, ACSL4, ACTR3B, ADAMDEC1, ADAMTS1, ADCY1, ADGRG2, ADGRG6, ADIRF, AFF1, AFF3, AFG3L2, AGO2, AGR2, AGR3, AIF1L, AIG1, AKAP7, AKR1B1, AKR7A2, AKR7A3, ALDH1A3, ALDH6A1, AMD1, ANKRD11, ANKRD30A, ANLN, ANP32E, ANXA1, ANXA9, APBB2, APBB3, APCDD1, APOBEC3B, AR, ARHGAP11A, ARL3, ASAH1, ASNS, ATP1B3, ATP5MC2, ATP6V0C, AURKA, B3GNT5, BACE2, BAG3, BBOF1, BBOX1, BBS4, BBS7, BCAS1, BCAS4, BHLHE40, BHLHE41, BIN1, BLVRB, BTBD3, BTF3, BTG3, BTN2A2, BTN3A2, BTN3A3, BTRC, BUB1B, C14orf132, C1S, C21orf91, C3, C9orf40, CA12, CADPS2, CAPN13, CARD6, CARMIL1, CASP9, CCDC125, CCDC170, CCDC191, CCDC50, CCNA2, CCNB1IP1, CCNB2, CCND1, CCNG2, CD83, CDC20, CDC25B, CDC45, CDCA5, CDCA7, CDCA8, CDIN1, CDK2AP1, CDK6, CDK7, CDKN2C, CEBPG, CELSR1, CEND1, CENPA, CENPN, CENPV, CEP55, CERS4, CERT1, CFAP70, CHAF1B, CHD1L, CHEK2, CHI3L2, CHKA, CHMP2A, CHRAC1, CHST15, CHST2, CHST3, CIB1, CIRBP, CISH, CKAP2, CLEC7A, CLGN, CLMP, CLSTN2, CMC2, COA3, COL15A1, COL27A1, COL4A1, COQ4, COQ7, CORO1C, COTL1, COX17, COX6C, CPA3, CPNE8, CRABP2, CREB3L2, CREB3L4, CRNKL1, CROT, CSF2RA, CSRP2, CST3, CSTA, CTPS1, CTSC, CTSV, CX3CL1, CXADR, CXCL10, CXCL16, CXXC4, CXXC5, CYB561D2, CYB5A, CYP2B6, CYP39A1, CYP4B1, CYP4Z1, DAB2IP, DACH1, DAPK1, DCPH1, DCXR, DECR2, DEGS2, DEK, DEPDC1, DEPP1, DGAT2, DHRS2, DNAJC12, DNALI1, DOK5, DSC2, DSE, DUSP1, DUSP21, DUSP5, DUSP7, DYNC2LI1, DYNLRB2, E2F3, E4F1, ECHDC1, ECI1, ECI2, ECT2, EDNRA, EFHC1, EGFR, EID1, ELF1, ELMOD3, ELOVL5, ELP2, EMILIN2, EML2, EML4, EMP2, EN1, EPHX2, EPM2A, EPS8L1, ERBB2, ERBB3, ESR1, EXO1, EXOC6, EXT1, EZH2, FABP5, FAF1, FAF2, FAH, FAIM, FAM174A, FAM184A, FAM20A, FANCC, FANK1, FAS, FBP1, FBXL16, FBXO4, FDCSP, FERMT1, FGD4, FGF2, FGL2, FMNL2, FOXA1, FOXC1, FOXP1, FPGT, FRAT1, FUCA1, FUT8, FXYD6, FZD7, G6PD, GABRP, GAK, GALNT14, GALNT7, GATA3, GFRA1, GHR, GIT2, GLI3, GLIPR1, GLIPR2, GLYATL2, GNAI1, GNB4, GNG4, GNRH1, GOLGA6A, GP9, GPM6B, GPR158, GPR160, GPR19, GPSM2, GPT2, GPX7, GREB1, GTF2H2, GUCA2B, H2AC14, H2AC15, H2AC20, H2AC21, HACD1, HACD2, HACD3, HCCS, HCFC1, HCFC1R1, HDAC1, HDAC2, HEMK1, HHAT, HID1, HIF1A, HIVEP1, HLA-A, HLA-DOB, HMGCL, HMGN4, HNRNPH1, HPN, HPSE, HSD17B4, HSPA2, IDUA, IER3, IFNAR2, IFRD1, IFT88, IGFBP4, IL1R2, IL6ST, IMPA2, ING3, INPP4B, ITGA6, ITM2C, IVD, JCHAIN, KANK1, KAT6B, KCNK5, KCNK6, KCTD14, KCTD3, KDM4B, KHDRBS3, KIF13B, KIF20A, KIF20B, KIF23, KIF3A, KIT, KLF5, KLHL13, KLK8, KRAS, KREMEN1, KRT15, KRT17, KRT18, KRT19, KRT23, KTN1, KYNU, LAMP3, LATS2, LBR, LCMT2, LDHB, LDLRAP1, LHFPL2, LIAS, LILRA3, LIMK2, LMNB2, LMO4, LNX2, LOXL1, LRBA, LRIG3, LRP2, LRP8, LRRC8C, LRRK1, LURAP1L, LY75, MAD2L1, MAGED2, MAGED4, MAGI3, MAMLD1, MAP1B, MAP4K4, MAPK1, MAPRE2, MAPT, MARCHF6, MATN3, MBD6, MCCC2, MCM3, MCM4, MCM6, MCM7, MEAK7, MED13L, MELK, METTL25B, METTL4, MEX3C, MID1, MKNK2, MLLT10, MLPH, MLXIP, MME, MMP1, MMP7, MPHOSPH6, MRAS, MRPL11, MRPL24, MRPL54, MRPS30, MRPS34, MRTFB, MSN, MSX2, MTFR2, MTPAP, MX2, MYB, MYCBP, MYO10, NAPA, NASP, NAT1, NAT2, NBEA, NCAM2, NCK1, NCOA7, NDC80, NDFIP1, NDUFA2, NDUFAF4, NDUFB10, NDUFV3, NECAB3, NEIL1, NEK11, NFIA, NFIB, NFIL3, NHERF1, NIP7, NMB, NME3, NME4, NMT2, NOD2, NOSTRIN, NPHP1, NPRL2, NR4A2, NRAS, NRIP1, NT5C2, NUCB2, NUDCD1, NUDT12, NUP50, NUP93, ODC1, OGFRL1, OPTN, ORC6, OSBPL3, P4HTM, PANK3, PAPSS1, PAQR8, PCDH18, PCNA, PCSK6, PDE7A, PDE8A, PDGFRA, PDK1, PDZK1IP1, PELI1, PERP, PEX11A, PFKP, PGAP3, PHGDH, PHLPP1, PHPT1, PHTF1, PIERCE1, PIM1, PITPNB, PJA2, PLAAT2, PLAAT3, PLAC8, PLAGL1, PLAT, PLCB4, PLCG2, PLEKHF2, PLIN2, PLK4, PLN, PLSCR1, PLXNA2, PNKP, PNPLA4, PODXL, POLD4, POLR1E, POLR2D, POLR2F, POLR3K, POU2AF1, PPDPF, PPFIA1, PPP2R3A, PPRC1, PRC1, PREX1, PRKD3, PRKX, PRLR, PRNP, PROM1, PRPF39, PRTFDC1, PSAT1, PTGR2, PTK6, PTK7, PUM3, PVALB, QDPR, QKI, QRFPR, R3HDM4, RAB11A, RAB23, RAB24, RAB26, RAD50, RANBP1, RANGRF, RAP2A, RARRES1, RASEF, RASSF2, RASSF4, RBKS, RBL1, RBMS1, RCAN1, RCL1, RCN1, REEP1, RERG, RET, RFX5, RGL2, RGMA, RGS3, RHBDF1, RHOH, RHOQ, RIOK2, RIPK2, RIPK4, RNF103, RNF138, RNF139, RNF144A, RNF166, RNF32, RNF38, RNLS, ROBO1, ROPN1, ROR1, RPH3AL, RPS6KA3, RSPH1, RSU1, RTN2, RTP4, RUNX3, RXRA, S100A8, S100A9, SAA1, SACK1D, SACS, SCCPDH, SCMH1, SCPEP1, SCRG1, SCUBE2, SDHAF3, SEH1L, SELENBP1, SEMA3C, SEPHS1, SERPINA9, SERPINB5, SERPINB8, SERPING1, SERTAD3, SFRP1, SGCE, SH3KBP1, SHC4, SHROOM3, SHTN1, SINHCAF, SKIC3, SKP1, SKP2, SLC14A2, SLC18B1, SLC1A1, SLC22A17, SLC22A23, SLC24A1, SLC27A2, SLC2A10, SLC35E2B, SLC36A4, SLC39A11, SLC44A4, SLC6A14, SLITRK6, SLPI, SMC6, SMOC2, SMYD3, SNAPC2, SNRNP25, SNTB1, SOD2, SPAG8, SPDEF, SPOCK2, SPR, SRD5A1, SREBF1, SRPK1, SSRP1, SSTR3, ST3GAL6, ST7, STAC, STARD10, STARD13, STBD1, STC2, STK17B, STK26, STK38L, SURF1, SUSD3, SYNM, SYTL2, TAGAP, TBPL1, TCEAL1, TCF7L1, TCIM, TES, TFDP1, TFF1, TFF3, THEMIS2, TIFA, TIGD2, TLCD3A, TLE4, TMBIM4, TMBIM6, TMC4, TMEM123, TMEM176B, TMEM237, TMEM254, TNFSF13B, TNNT1, TOB1, TOLLIP, TPD52, TPRN, TRAF3IP3, TRIM2, TRIM23, TRIM47, TRIM8, TRMT11, TSPAN12, TSPAN13, TSR2, TTC12, TTC8, TTK, TTLL4, TUBB, TYMS, UBE2C, UBL3, UBXN10, UBXN6, UBXN8, UEVLD, UGCG, UGDH, ULBP2, UNG, UQCRH, USHBP1, USP1, UTP4, VIM, VPS9D1, WFS1, WIPF1, WWP1, XBP1, XPO5, YBX1, YBX3, ZCCHC10, ZDHHC13, ZFHX3, ZMYND10, ZNF395, ZNF396, ZNF462, ZNF471, ZNF521, ZNF532, ZNF552, ZUP1

Column: 1471-2164-7-127-S5.xls-Sheet1-Gene_Symbol
Caption: (GPCRs) and secreted proteins) and performed real-time PCR using TaqMan® Gene Expression Assays (see **Additional file 5**)  Additional File 5TaqMan® Gene Expression assays used in this study. This file contains a gene list of 85 genes with their corresponding TaqMan® Gene Expression Assay IDs, Applied Biosystem Human Genome Survey Microarray Probe IDs, Agilent Human Whole Genome Oligo Microarray Probe IDs, and Stanford Human 42 K cDNA Array SUIDs  Click here for file
Genes (71): ABAT, ACOT4, AGR2, AGR3, AIF1L, ANXA1, ART3, BBOX1, C21orf91, CDCA7, CHI3L2, CHST3, CREB3L4, CTSV, CXXC5, CYB5A, CYP39A1, DAPK1, DNALI1, DYNLRB2, EDNRA, EGFR, EN1, ESR1, FABP7, FBP1, FGD4, FMO5, GABRP, GATA3, GLIPR2, GPR160, GPR19, HACD1, IER3, IL6ST, KRT15, KRT23, LMO4, LY75, MLPH, MRAS, MSX2, NMB, NOSTRIN, PLCE1, PROM1, PRTFDC1, PSAT1, RAP2A, RCAN1, RGMA, RHOH, RSPH1, S100A8, S100B, SAA1, SCRG1, SLC27A2, SLC39A6, SLPI, SOD2, STK32B, SUSD3, SYNM, SYTL2, TFF3, VGLL1, XBP1, ZIC1, ZNF552
